Gene lists read by software from the paper's tables and supplementary files (Rummagene). Names were converted to human gene symbols, whatever the organism studied; row order is not kept.

Genes (7): CLK2 HIPK4 MAPK9 MARK3 MST1 NUAK1 PTK2B
Column: 41467_2021_27038_MOESM6_ESM.xlsx-Fig_1b_c-d_g-h-Unnamed_1

Paper: PMC8602323
